Paper: PMC10828349
Gene lists read by software from the paper's tables and supplementary files (Rummagene). Names were converted to human gene symbols, whatever the organism studied; row order is not kept.

Column: 11357_2023_961_MOESM1_ESM.xlsx-Supplementary_Table_1-HGNC_ID; 11357_2023_961_MOESM1_ESM.xlsx-Supplementary_Table_1-Gene_symbol; 11357_2023_961_MOESM1_ESM.xlsx-Supplementary_Table_1-Gene_source
Genes (44): FFAR2, FLNA, PUDP, RPS27, SEPTIN6, EIF1AY, KDM6A, RPS24, COMMD8, UBA1, ZFX, KDM5D, CDKN1A, S100A8, SMC1A, TMA7, TXLNG, CLEC2B, TTC9, RPS4Y1, CD44, UTY, RPS4X, KDM5C, RPS15A, DDX3Y, RPL41, ZRSR2, LAMTOR4, ZFY, RBX1, SLC25A37, COX7B, ARSD, AHSP, COXFA4, PRKX, AHR, UQCR11, CD74, EZR, EVI2A, ITM2C, EIF1AX

Column: 11357_2023_961_MOESM2_ESM.xlsx-Promotersnon-frailActivities-TF; 11357_2023_961_MOESM2_ESM.xlsx-PromotersFrailActivities-TF; 11357_2023_961_MOESM4_ESM.xlsx-PromoterPairwisePearsonCorr-TF
Genes (90): BACH2, ZNF148, NFE2, PPARG, PAX5, GTF2I, JUN, KLF12, NR6A1, HIC1, PATZ1, XBP1, FOXP3, ATF4, MZF1, NR1H4, TLX2, SP1, FOXN1, PAX2, ZNF423, ZNF143, RORA, GATA6, NR3C1, TFAP2B, EHF, SOX17, ESRRA, IKZF1, CTCF, ZBTB14, BPTF, ZEB1, SPI1, TFDP1, YY1, TFAP4, CREB1, FEV, PRDM1, RREB1, CRX, FOXD3, ATF6, HES1, NFE2L1, DBP, MTF1, EBF1, GFI1B, TEAD1, MECOM, NR4A2, TP53, HIF1A, ZBTB18, GFI1, PAX4, POU5F1, SOX2, NKX3-2, MYOD1, SPZ1, PBX1, TBP, NRF1, EOMES, LMO2, MAZ, ZBTB6, NFIX, ZNF384, TFCP2, EP300, AR, MYB, TBXT, FOXA2, HMX1, TGIF1, MAFB, FOSL2, IKZF2, NFE2L2, SRF, ESR1, KLF4, RBPJ, SPIB

Column: 11357_2023_961_MOESM3_ESM.xlsx-EnhancersFrailActivities-TF; 11357_2023_961_MOESM3_ESM.xlsx-Enhancersnon-frailActivities-TF; 11357_2023_961_MOESM4_ESM.xlsx-EnhancerPairwisePearsonCorr-TF
Genes (76): ESR1, EBF1, LMO2, ZEB1, SP1, DBP, GFI1B, RORA, ESRRA, TP53, MZF1, HES1, GFI1, CRX, FOXP3, PAX5, GTF2I, KLF4, TFCP2, MAFB, ZBTB18, MAZ, TLX2, MTF1, FEV, EP300, YY1, SPZ1, NFIX, SPI1, ZNF148, FOSL2, POU1F1, ZBTB6, SPIB, MECOM, PAX4, NR6A1, PATZ1, IKZF2, HMX1, CTCF, ZBTB16, ZNF423, HIF1A, NFE2, FOXQ1, TBXT, SOX17, AR, TFAP4, FOXD3, PPARG, RREB1, KLF12, BPTF, NFE2L1, MYOD1, HIC1, NFE2L2, MYB, POU5F1, NR3C1, NKX3-2, EOMES, ZNF384, NR1H4, FOXA2, RBPJ, ZBTB14, TFAP2B, BACH2, IKZF1, TEAD1, TGIF1, ZNF143

Column: 11357_2023_961_MOESM5_ESM.xlsx-Supplementary_Table_8-Gene_name
Genes (11): HBB, HBA1, HBG2, B2M, HBM, HBA2, HBD, HBE1, HBG1, HBQ1, HBZ
